Paper: PMC13687289
Gene lists read by software from the paper's tables and supplementary files (Rummagene). Names were converted to human gene symbols, whatever the organism studied; row order is not kept.

Column: v1.xml-Table_2-Unnamed_0
Genes (13): VGF, SEC63, AQP4, PTPRN2, NPTX2, AMPH, CTSS, APOA1, C4A, NEFM, SERPINA3, CD14, SPP1
